Paper: PMC11932940
Gene lists read by software from the paper's tables and supplementary files (Rummagene). Names were converted to human gene symbols, whatever the organism studied; row order is not kept.

Column: dddt-19-2103.nxml-Table_2-Gene
Genes (20): ABCG2, BIRC2, CCNA2, CCNB1, CCND1, CD36, CDK1, CDKN1A, CDKN1B, CHUK, ERBB2, HIF1A, HRAS, IL18, OCLN, PIK3R1, SIRT1, TJP1, TLR3, TOP2A
